Source: Rummagene, which extracts columns of genes from supplementary tables. Genes are given as human symbols even where the study used another organism, and not in the table's order.

Genes (15): CCL20, IL1B, CXCL5, IL32, IL36G, CXCL2, IL1A, IL36RN, IL20, CXCL3, IL23A, CXCL16, IL24, CXCL8, CXCL1
Column: main.nxml-Supplementary_Table_S4-Gene

Paper: PMC10824670
